Gene lists read by software from the paper's tables and supplementary files (Rummagene). Names were converted to human gene symbols, whatever the organism studied; row order is not kept.

Genes (120): SYNE4, POU3F4, GIPC3, DCDC2, HGF, REST, OTOGL, NLRP3, LRTOMT, CDC14A, SIX1, WBP2, KARS1, GPSM2, SLC26A4, KITLG, TMC1, CCDC50, MYO15A, SERPINB6, S1PR2, MET, KCNQ4, CIB2, TJP2, MYH9, CLDN9, BSND, ROR1, SPNS2, CRYM, HOMER2, GPRASP2, DMXL2, EPS8, WHRN, AIFM1, LMX1A, GRHL2, LOXHD1, DSPP, PJVK, COCH, PPIP5K2, PRPS1, TBC1D24, CD164, SLC12A2, TECTA, CDH23, SLC44A4, SLC17A8, P2RX2, OTOG, CLDN14, ABCC1, GAB1, ADCY1, SCD5, GSDME, GJB2, NARS2, ELMOD3, TRIOBP, CLRN2, ESPN, PTPRQ, BDP1, MYO3A, LHFPL5, GJB6, GRXCR1, CEACAM16, SLC22A4, TPRN, OTOF, WFS1, PNPT1, PLS1, SLC26A5, ESRRB, GRAP, PDE1C, ILDR1, STRC, RDX, EPS8L2, PDZD7, SMPX, RIPOR2, POU4F3, COL11A1, OTOA, OSBPL2, PCDH15, COL4A6, DIAPH1, GREB1L, MSRB3, ESRP1, MYO7A, TMPRSS3, DIABLO, TMIE, USH1C, MARVELD2, GRXCR2, TRRAP, TNC, COL11A2, TMEM132E, MYO6, EYA4, ENTREP1, MCM2, CLIC5, CABP2, MPZL2, MYH14, ACTG1
Column: DataSheet1.xlsx-Supplementary_Table_1-Genes
Caption: Click here for additional data file

Genes (95): POU3F4, WBP2, MSRB3, USH1C, AIFM1, PDZD7, TMEM132E, GRHL2, HGF, GSDME, BSND, SLC44A4, NLRP3, OTOG, SYNE4, MYH9, SLC22A4, SLC17A8, POU4F3, ADCY1, STRC, EPS8L2, WHRN, CABP2, MARVELD2, PCDH15, KITLG, NARS2, MYO15A, PRPS1, TJP2, S1PR2, KARS1, GPRASP2, DIAPH1, COL11A1, DMXL2, MYH14, LRTOMT, MYO3A, PLS1, DSPP, OSBPL2, CLDN14, ESRP1, COCH, PTPRQ, HOMER2, RIPOR2, CRYM, MPZL2, ESPN, SERPINB6, SMPX, OTOA, SCD5, GRXCR1, P2RX2, ELMOD3, SIX1, GRXCR2, SLC26A4, DCDC2, PDE1C, REST, LHFPL5, CLRN2, COL4A6, CD164, CDC14A, PNPT1, MCM2, OTOF, TNC, ILDR1, TRRAP, PPIP5K2, CLDN9, TRIOBP, GRAP, LOXHD1, GREB1L, EYA4, MET, ABCC1, RDX, DIABLO, LMX1A, CEACAM16, CIB2, SPNS2, SLC26A5, TPRN, PJVK, CLIC5
Column: DataSheet1.xlsx-Supplementary_Table_1-Loci
Caption: Click here for additional data file

Genes (7): ATP2B2, GJB6, TSPEAR, FOXI1, MYO1A, KCNJ10, GJB3
Column: DataSheet1.xlsx-Supplementary_Table_3-Genes
Caption: Click here for additional data file

Genes (5): MYO1A, SLC26A4, GJB2, GJB3, TSPEAR
Column: DataSheet1.xlsx-Supplementary_Table_3-Loci
Caption: Click here for additional data file

Genes (36): CABP2, OTOA, OTOG, CDH23, COL11A2, TECTA, POU4F3, TRIOBP, CLDN14, LOXHD1, MYO7A, OTOGL, MSRB3, TJP2, KCNQ4, SLC26A4, MPZL2, WFS1, TBC1D24, PNPT1, GJB6, GJB2, OTOF, LRTOMT, USH1C, PCDH15, TMC1, STRC, GPSM2, DCDC2, TMIE, PDZD7, PTPRQ, TMPRSS3, MYO15A, WHRN
Column: DataSheet1.xlsx-Supplementary_Table_4-Genes; DataSheet1.xlsx-Supplementary_Table_5-Genes
Caption: Click here for additional data file

Genes (22): OTOG, LRTOMT, STRC, MYO15A, DCDC2, TJP2, CLDN14, OTOF, WHRN, POU4F3, MPZL2, TRIOBP, LOXHD1, USH1C, PNPT1, PTPRQ, SLC26A4, PDZD7, CABP2, MSRB3, PCDH15, OTOA
Column: DataSheet1.xlsx-Supplementary_Table_4-Loci; DataSheet1.xlsx-Supplementary_Table_5-Loci
Caption: Click here for additional data file

Genes (20): OTOA, ESPN, KARS1, USH1C, SLC26A4, OTOG, CLDN9, PTPRQ, GJB2, BDP1, LOXHD1, TJP2, DMXL2, MYO3A, CDH23, TNC, WFS1, NARS2, KCNQ4, MYO15A
Column: DataSheet1.xlsx-Supplementary_Table_6-Genes
Caption: Click here for additional data file

Genes (11): OTOA, GSDME, NARS2, OTOGL, TECTA, ABCC1, OTOG, TRIOBP, DMXL2, GRAP, STRC
Column: DataSheet1.xlsx-Supplementary_Table_7-Gene_NSHL
Caption: Click here for additional data file

Genes (7): GSDME, OTOG, TECTA, OTOGL, NARS2, DMXL2, TRIOBP
Column: DataSheet1.xlsx-Supplementary_Table_7-All_genes_involved_in_the_region
Caption: Click here for additional data file

Genes (73): CIB2, ESRP1, MYO7A, OTOA, ILDR1, SERPINB6, PCDH15, GIPC3, CLRN2, CLIC5, DCDC2, OTOGL, ELMOD3, SLC22A4, NARS2, WHRN, TBC1D24, STRC, GPSM2, PPIP5K2, GJB2, TRIOBP, LHFPL5, TMC1, CDC14A, OTOG, SYNE4, ESPN, MYO6, COL11A2, PDZD7, GRXCR2, CLDN9, TMEM132E, EPS8L2, BSND, SPNS2, USH1C, MPZL2, KARS1, RDX, ADCY1, WBP2, ESRRB, S1PR2, SLC26A4, PNPT1, GAB1, LRTOMT, MYO15A, GRAP, LOXHD1, MSRB3, CABP2, RIPOR2, EPS8, CLDN14, PJVK, TMPRSS3, MARVELD2, MYO3A, TPRN, MET, PTPRQ, TECTA, OTOF, CDH23, ROR1, SLC26A5, HGF, TMIE, BDP1, GRXCR1
Column: DataSheet1.xlsx-Supplementary_Table_9-Genes_inheritance_loci
Caption: Click here for additional data file

Genes (55): BSND, TMEM132E, WBP2, PCDH15, GRXCR2, PNPT1, SLC26A4, LOXHD1, MSRB3, RDX, HGF, SYNE4, CIB2, NARS2, PPIP5K2, ADCY1, EPS8L2, CLIC5, WHRN, SPNS2, MYO15A, OTOF, ELMOD3, LHFPL5, TPRN, TRIOBP, ILDR1, PJVK, DCDC2, CLDN9, SERPINB6, LRTOMT, RIPOR2, CLRN2, MET, PTPRQ, KARS1, CDC14A, PDZD7, STRC, SLC26A5, USH1C, ESPN, GRXCR1, MYO3A, OTOA, OTOG, CABP2, CLDN14, ESRP1, SLC22A4, MARVELD2, S1PR2, MPZL2, GRAP
Column: DataSheet1.xlsx-Supplementary_Table_9-Unnamed_2
Caption: Click here for additional data file

Paper: PMC9486813
